Source: Rummagene, which extracts columns of genes from supplementary tables. Genes are given as human symbols even where the study used another organism, and not in the table's order.

Genes (11): AKR1B10, ATP4A, CTHRC1, ELAPOR1, FBP2, GKN1, LDHD, PTPRZ1, SFRP4, THBS2, UGT2B15
Column: fgene-11-517362.nxml--Gene_names
Caption: node genes were identified depending on the criteria of the edge degree ≥ 10 (**Table 5**)  The central node genes in the PPI network were identified based on the filtering degree ≥10COL1A1COL1A2FN1COL5A2BGNCOL6A3COL12A1THBS2CDH11SERPINH1COL10A1TFF2ASPNMUC5AC

Genes (12): AKR7A3, CAPN9, CDH11, CPA2, EPHB2, ESRRG, IGF2BP3, MAL, MUCL3, NID2, PKIB, RAB27B
Column: fgene-11-517362.nxml--Unnamed_2

Genes (11): ADH7, BGN, CA9, COL1A1, COL1A2, GCNT2, HPGD, MFAP2, SCNN1B, TFF2, VSIG1
Column: fgene-11-517362.nxml--Unnamed_3

Genes (12): CCN4, CNTN3, COL12A1, COL8A1, CWH43, CXCL17, FNDC1, LYPD6B, SCGB2A1, SPINK2, TMPRSS2, ZBTB7C
Column: fgene-11-517362.nxml--Unnamed_4

Genes (9): ASPN, CAPN13, CST1, HOMER2, LIPF, MUC6, PDIA2, SPOCK1, TCN1
Column: fgene-11-517362.nxml--Unnamed_5

Genes (9): ALDH1A1, ATP4B, C16orf89, CYP2C18, FN1, GATA5, RARRES1, RDH12, SERPINH1
Column: fgene-11-517362.nxml--Unnamed_6

Genes (10): ACER2, CA2, COL6A3, FAP, KCNE2, PRRX1, SLC26A9, SOSTDC1, SSTR1, VSTM2A
Column: fgene-11-517362.nxml--Unnamed_7

Genes (10): B3GNT6, CLDN1, COL5A2, ENPP6, INHBA, MUC5AC, PSAPL1, RORC, TMED6, VSIG2
Column: fgene-11-517362.nxml--Unnamed_8

Genes (11): ASCL1, COL10A1, FBXL13, FSCN1, GKN2, HOXA10, KCNJ15, KCNJ16, PSCA, SCNN1G, SULT1B1
Column: fgene-11-517362.nxml--Unnamed_9

Genes (7): BEX5, BMP1, CLDN18, HYAL1, PMEPA1, SPP1, TFF1
Column: fgene-11-517362.nxml--Unnamed_10

Genes (14): ASPN, BGN, CDH11, COL10A1, COL12A1, COL1A1, COL1A2, COL5A2, COL6A3, FN1, MUC5AC, SERPINH1, TFF2, THBS2
Column: fgene-11-517362.nxml--Node_gene

Paper: PMC7642829
